Paper: PMC13507827
Source: Rummagene, which extracts columns of genes from supplementary tables. Genes are given as human symbols even where the study used another organism, and not in the table's order.

Column: v1.xml-TABLE_1-Gene_Chr_loci
Genes (7): CDH13, DEPDC5, DLC1, DYSF, GLB1, PNPLA3, TLL1

Column: v1.xml-TABLE_2-Gene_Chr_loci
Genes (13): C2, CDK14, EFCAB11, GATAD2A, GCKR, GRIK1, HSD17B13, KIF1B, MICA, PNPLA3, SAMM50, STAT4, TM6SF2

Column: v1.xml-TABLE_3-Unnamed_0
Genes (15): CCND1, COL18A1, CXCL8, ERCC2, ESR1, GSTP1, GSTT1, HFE, HSPA5, IL1B, MDM2, NQO1, TLR2, UGT1A7, XRCC1

Column: v1.xml-TABLE_5-Genes
Genes (13): ALDH2, CTLA4, CXCL8, CYP2E1, GSTM1, IL10, IL18, MBOAT7, MTHFR, NAT2, OGG1, XRCC1, XRCC3

Column: MCO2-7-e70153-s001.pdf-6-Unnamed_1
Genes (26): ALDH2, BIRC5, CCND1, CTLA4, CYP2E1, DNMT3B, EPHX1, ERCC2, ESR1, FAS, GSTP1, HFE, HLA-DPB1, HLA-G, IFNL3, IL10, IL18, IL6, MBOAT7, MDM2, MTHFR, NAT2, NQO1, OGG1, XRCC1, XRCC3
